Source: Rummagene, which extracts columns of genes from supplementary tables. Genes are given as human symbols even where the study used another organism, and not in the table's order.

Genes (11): RGS16 RGS14 RGS4 RGS8 RGS1 RGS18 RGS6 RGS10 RGS7 RGS5 RGS17
Column: v1.xml-Table_1-RGS

Paper: PMC5330260
